Gene lists read by software from the paper's tables and supplementary files (Rummagene). Names were converted to human gene symbols, whatever the organism studied; row order is not kept.

Genes (14): DDC GABRA5 GRM1 GRM5 HTR1A HTR1B HTR2A HTR4 MAOA OPRK1 OPRL1 PDE4A SLC6A3 SLC6A4
Column: JNR-101-327.nxml--Radiopharmaceutical
Caption: The characteristics of studies included in the meta‐analysis are summarized in Table **1**  Studies included in meta‐analysisOPRK1MAOAMAOHTR1ADopamineDRD2GABAGlutamateOpioidSerotoninPhosphodiesteraseHTR2AGRM5DRD3COX1GABRG3SLC6A3

Genes (10): DRD2 DRD3 GABRG3 GRM5 HTR1A HTR2A MAOA MT-CO1 OPRK1 SLC6A3
Column: JNR-101-327.nxml--mRNA

Paper: PMC10100072
